Paper: PMC10296263
Source: Rummagene, which extracts columns of genes from supplementary tables. Genes are given as human symbols even where the study used another organism, and not in the table's order.

Column: biomedicines-11-01698.pdf-0-Unnamed_0
Genes (18): ARHGAP17, ARHGEF18, ASAP1, BICD2, CCDC88A, CNTRL, FAM193A, FGR, MYPOP, PRKCD, PRR13, RHBDF2, SCAF11, SCAPER, SLC9A1, TNFRSF1B, TNK2, ZDHHC8

Column: biomedicines-11-01698.pdf-0-Unnamed_2
Genes (20): ADAR, ADD3, ARHGEF18, BOP1, CHD1L, CNIH4, DIAPH2, FRMD8, GON7, ICE2, IFT122, LAMP1, LARP4B, MID2, PRKCH, RBL2, RIOK1, SAFB2, SLC35H1, YJU2B

Column: biomedicines-11-01698.pdf-2-Gene
Genes (20): ACTG1, BRAF, CBL, FRS2, FYN, GAB1, HLA-E, KPNB1, LCK, MET, NGF, PSMB8, PSMD1, PTPN11, RAP1A, RAP1B, RHOA, VAMP8, VLDLR, YES1
